Paper: PMC5667447
Source: Rummagene, which extracts columns of genes from supplementary tables. Genes are given as human symbols even where the study used another organism, and not in the table's order.

Column: 12950_2017_Article_170.nxml--Gene_Symbol
Caption: responses and acute inflammatory lung injury/damage. In a small cohort of nonsurvivors (5.5 hr- POD-**3**)  Differential expression of genes from injured lung tissue in comparison control non-injured lung tissueIL2SPP1CXCL14MALPRG3KNG1FGF10LBPIFNW1LOC100426120LTABNIP2BCL2L1CCL23IFNA14IL1R1LOC699418IL22S100A8IL18RAPPROK2IL22RA1TNFRSF11BCASP9IL6ADORA1BCL2L10CCL20PXMP2BIKLOC721200TNFRSF1AMYCIL1R2IL17RBTYMPAPAF1BAG3TNFRSF10ACASP7IL-1F5BCL2A1IL1F8BLNKDAPK1MGLLERBB2IL2RALEFTY2BAK1MAPK1BCL2L11CSF3IL7CRPIFNKPTX3SERPINA1TNFSF18OSMRLIF-LCXCR5IL17BINHBBPCGF2SELEEPHX2CXCL9CD70RPL13ACCL2TRAP1LOC718480LOC711637CX3CR1HRH1GREM1FIGFCXCL11FOSIL23RLOC708837CCR8
Genes (75): ADORA1 APAF1 BAG3 BAK1 BCL2A1 BCL2L1 BCL2L10 BCL2L11 BIK BLNK BNIP2 CASP7 CASP9 CCL2 CCL20 CCL23 CCR8 CD70 CRP CSF3 CX3CR1 CXCL11 CXCL14 CXCL9 CXCR5 DAPK1 EPHX2 ERBB2 FGF10 FOS GREM1 HRH1 IFNA14 IFNK IFNW1 IL17B IL17RB IL18RAP IL1R1 IL1R2 IL2 IL22 IL22RA1 IL23R IL2RA IL36B IL6 IL7 INHBB KNG1 LBP LEFTY2 LTA MAL MAPK1 MGLL MYC OSMR PCGF2 PRG3 PROK2 PTX3 PXMP2 RPL13A S100A8 SELE SERPINA1 SPP1 TNFRSF10A TNFRSF11B TNFRSF1A TNFSF18 TRAP1 TYMP VEGFD
